Source: Rummagene, which extracts columns of genes from supplementary tables. Genes are given as human symbols even where the study used another organism, and not in the table's order.

Genes (15): ABCA5, PECR, BMP6, ABCA8, ABCA9, ISOC1, LIPE, RETSAT, CH25H, ABCA6, CAT, AR, PEX11A, ABCD2, HACL1
Column: ijms-20-02131.nxml--Gene_Symbol
Caption: top 15 were characterized by drug transport, fatty acid metabolism, and peroxisome production genes (**Table 6**)  Top 15 upregulated genes in post-NACT samples contributing to enrichment in the Hallmark Bile Acid Metabolism gene setCATCH25HRETSATABCA5ABCA6ABCA8ABCA9ABCD2ISOC1LIPEHACL1PECRPEX11ABMP6AR

Paper: PMC6547356
